Paper: PMC12749035
Gene lists read by software from the paper's tables and supplementary files (Rummagene). Names were converted to human gene symbols, whatever the organism studied; row order is not kept.

Column: 41467_2025_66706_MOESM5_ESM.xlsx-Table_S3-Supplementary_Data_3_DEGs_identified_in_the_selected_ROIs_of_epithelial_cell_region_between_Ctrl_and_EM_groups_via_DSP-WTA; 41467_2025_66706_MOESM5_ESM.xlsx-Table_S3-Unnamed_26
Genes (494): ABCC3, ACADVL, ADAM9, ADAMTS1, ADGRG1, AGAP9, AGR2, ALDH1A1, ALDOA, ALOX5, ALPL, ANXA11, ANXA2, ANXA4, APLP2, APOL1, APP, ARF1, ARHGDIA, ARPC1B, ARPC3, ASRGL1, ASS1, ATF3, ATF4, ATP1B1, ATP2A2, ATP5F1B, ATP6AP1, ATP6AP2, ATXN2L, B4GALT1, BASP1, BCAP31, BCL3, BSG, BTF3, BTG2, C12orf75, C19orf33, C3, CA2, CALB2, CALD1, CALR, CANX, CBLN4, CCN1, CCND1, CCNI, CD24, CD44, CD59, CD63, CD74, CD9, CDC50A, CDH1, CDK2AP1, CDKN1A, CDON, CEBPB, CEBPD, CERS2, CFB, CFI, CFL1, CFTR, CIRBP, CLDN1, CLDN10, CLDN15, CLDN3, CLDN4, CLDN7, CLIC1, CLU, CMTM6, CNDP2, CNN2, COL1A1, COL4A1, COL4A2, COX4I1, CP, CPE, CRIP2, CSDE1, CSNK1E, CSNK2B, CST3, CSTB, CTNNA1, CTSB, CTSD, CTSZ, CTTN, CXCL1, CXCL5, CXCL6, CXCL8, CYB5A, CYB5R3, CYBA, CYP24A1, CYP4B1, DAPK1, DCDC2, DDR1, DDX17, DDX39B, DDX5, DEFB1, DEGS1, DHCR24, DUSP1, DUX4, ECE1, ECRG4, EDF1, EEF1B2, EEF1D, EGR1, EIF1, EIF3A, EIF3C, EIF4A1, EIF4G2, EIF5A, ELF3, ENO1, EPS8L1, EPS8L2, ERGIC3, ERO1A, EVL, FAM20A, FAM20C, FBLN1, FCF1, FKBP1A, FN1, FNDC3B, FOS, FOSL2, FTH1, FUS, G0S2, GABRP, GADD45A, GANAB, GBP2, GDF15, GNAS, GNB2, GPAA1, GPRC5C, GPX1, GPX3, GPX4, GRN, GSTK1, GSTP1, H1-2, H3-3A, H3-3B, H4C12, HABP2, HAS1, HDGF, HDLBP, HIF1A, HLA-B, HLA-DMA, HLA-DPA1, HLA-DPB1, HLA-DRA, HLA-DRB1, HLA-E, HM13, HMGA1, HMGB1, HMGN1, HMOX1, HNRNPA1, HNRNPA2B1, HNRNPA3, HNRNPC, HNRNPDL, HNRNPH1, HNRNPU, HP, HSP90AB1, HSP90B1, HSPA2, HSPA5, HSPA8, HSPB1, HSPD1, HSPE1, HSPG2, HTRA1, IDO1, IER2, IER3, IFI27, IFITM3, IGFBP3, IGFBP4, IGFBP7, IL32, IRF2BP2, ITGB1, ITGB4, ITGB8, ITLN1, ITM2B, ITPR3, JUN, JUNB, JUND, JUP, KIF12, KIF13B, KLF5, KLF6, KRT17, KRT18, KRT7, KRT8, KYNU, LAMA5, LAMB3, LAMC1, LAMC2, LAMP1, LBP, LCN2, LDHA, LDHB, LENG8, LGALS3, LGALS3BP, LIF, LIFR, LIMS3, LITAF, LRP10, LTF, LUM, LYRM2, MAFF, MAT2A, MCL1, MDK, MGP, MIDN, MKNK2, MMP7, MNDA, MPZL2, MSLN, MT2A, MTCH1, MUC1, MUC16, MUC5B, MXRA5, MYL12A, MYL12B, MYL6, NACA, NAMPT, NAPSA, NBL1, NBPF12, NBPF19, NCOA7, NDUFB4, NDUFS5, NFASC, NFKBIA, NFKBIZ, NFYA, NIBAN2, NME2, NNMT, NPIPB3, NPIPB6, NR4A1, NRXN3, NTRK1, NUS1, OST4, P4HB, PAEP, PAX8, PCBP1, PCBP2, PDIA3, PDIA4, PDIA6, PDXDC1, PDXK, PDZK1IP1, PERP, PFKP, PFN1, PGGHG, PGK1, PIGR, PIM3, PKM, PLCE1, PLK2, PLPP2, PLSCR1, PLXNB2, PMEPA1, PML, PNPLA2, PNRC1, POLR2L, POR, PPA1, PPIA, PPIB, PPP1CB, PPP1R14B, PPP1R15A, PRDX1, PRDX2, PRG4, PRMT8, PROM1, PRSS22, PRXL2A, PSMB4, PTGS2, PTMA, PTOV1, PTP4A1, PTTG1IP, PXDN, RAB1A, RACK1, RARRES1, RASD1, RBM3, RBM39, RBP4, RBPMS, RCN1, RDH10, REG1A, RGS22, RHOB, RHOC, RIMKLB, RNASET2, RNF213, RPL12, RPL13A, RPL17, RPL19, RPL22, RPL27A, RPL28, RPL29, RPL41, RPL7, RPL7A, RPN2, RPS10, RPS13, RPS15, RPS2, RPS26, RPS27L, RPS3, RPS7, RPS9, RPSA, RTN4, S100A11, S100A16, S100A6, S100A9, SAA2, SAT1, SBNO2, SBSPON, SCNN1A, SDHA, SEC61A1, SEPTIN9, SERF2, SERINC2, SERPINA1, SFPQ, SFRP1, SH3BGRL3, SIK1, SLC16A3, SLC25A29, SLC25A6, SLC34A2, SLC38A2, SLC6A6, SLC7A2, SLPI, SND1, SOCS3, SOD2, SORL1, SOX17, SOX4, SPARCL1, SPINT1, SPINT2, SPOCK2, SPON1, SPP1, SPRR2F, SQSTM1, SRC, SRD5A3, SRRM2, SRSF2, SRSF3, SRSF6, SSR4, ST14, STAT6, SYNGR2, TACSTD2, TAGLN2, TBC1D3C, TCEAL4, TCIM, TFPI, TFPI2, TGFBI, TGM2, TGOLN2, THBS1, TKT, TMBIM1, TMBIM6, TMC4, TMED4, TMED9, TMEM101, TMEM165, TMPRSS4, TMSB10, TMSB4X, TNFAIP2, TNFRSF12A, TNFRSF6B, TNFSF10, TNIP1, TPI1, TPM3, TPM4, TRAM1, TSC22D1, TSPAN1, TUBA1C, TUBB4B, TXN, TXN2, UBA1, UBA52, UBE2D2, UFSP2, ULBP2, UPK3B, UPK3BL1, USP17L11, USP17L12, USP17L3, VCAN, VNN1, WFDC2, WNT7A, XBP1, XDH, YBX1, YWHAE, ZFP36, ZFP36L1, ZMIZ2, ZNF843

Column: 41467_2025_66706_MOESM6_ESM.xlsx-Table_S4-Supplementary_Data_4_DEGs_identified_in_the_selected_ROIs_of_perivascular_cell_region_between_Ctrl_and_EM_groups_via_DSP-WTA; 41467_2025_66706_MOESM6_ESM.xlsx-Table_S4-Unnamed_20
Genes (62): ACTA2, ACTG2, ACTN1, ACTN4, ADAMTS17, AEBP1, AOC3, C11orf96, C12orf75, C1R, C4B, CALD1, CNN1, COL18A1, COL1A1, COL1A2, COL3A1, COL4A1, COL4A2, DEPP1, DUSP1, EGR1, FLNA, FN1, FOS, FOSL2, HSF2BP, HSPB6, HSPG2, IER2, IGFBP4, ITGA1, JUNB, JUND, LMOD1, LPP, MFAP4, MYL9, MYLK, NFKB2, NNMT, PDLIM7, PPP1R14A, PRKACA, PXN, RPLP1, SELENOM, SOCS3, SORBS2, SPARC, TAGLN, TGM2, THBS1, TIMP1, TOPORS, TPM1, TPM2, TPM4, TUBA1C, VIM, ZFP36, ZYX

Column: 41467_2025_66706_MOESM11_ESM.docx-0-Antigen
Genes (9): C3, CD44, CLDN3, CLDN4, CLDN7, HSPA8, THBS1, VCAN, XBP1
